Gene lists read by software from the paper's tables and supplementary files (Rummagene). Names were converted to human gene symbols, whatever the organism studied; row order is not kept.

Genes (6): TUBB2B ATRX HCFC1 PUM1 DOCK7 KMT2A
Column: main.nxml--Gene
Caption: impair proteolytic maturation of HCF1, and strongly attenuate O-GlcNAcylation of the physiological OGT substrate **Table 1**  Missense variants at conserved sites of O-GlcNAcylation identified in patients with ID/DDPUM1TUBB2BDOCK7ATRXHCF1KMT2A

Genes (20): HCFC1 EGR2 KMT2D ACTB NIPBL HBB PTPRC HNF1A FOXP1 ALMS1 PCNT LAGE3 PGK1 HSPB1 RAD50 LMNA TTN STAT3 SMAD4 GAN
Column: mmc4.xlsx--5_position-Gene
Caption: Supplementary file 2

Genes (22): EGR2 POGZ MLH1 HNF1A WNK1 CBL BCORL1 ATP7B FLNA STAT3 ACTN2 HBB TTN MYC TFG ALMS1 PTPRC LMNA HSPB1 ANK3 SYNE2 FOXP1
Column: mmc4.xlsx--4_position-Gene
Caption: Supplementary file 2

Genes (19): EGR2 SYNE2 STAT3 MYH9 CHD8 ADNP HBB GAN PTPRC ACTB FLNA PGK1 FLI1 RUNX1 PRKDC HNF1A PALB2 SKI TFG
Column: mmc4.xlsx--3_position-Gene
Caption: Supplementary file 2

Genes (22): PGK1 TTN HNF1A ACTB HCFC1 SCN5A LMNA NIPBL KMT2D STAT3 POGZ HBB PTPRC LDLR MEF2A ATM ANK3 MEFV HSPB1 PANK2 FLNB FOXP1
Column: mmc4.xlsx--2_position-Gene
Caption: Supplementary file 2

Genes (15): LDLR FLNB STAT3 TTN EGR2 MEFV MYC FOXP1 MEF2A HCFC1 SYN1 UBE3A WNK1 ACTB MYH9
Column: mmc4.xlsx--1_position-Gene
Caption: Supplementary file 2

Genes (73): TCOF1 PLEC DRC1 LMNA STAT3 FLNA GAN ELK3 QRICH1 RRP1B ACTN2 PANK2 HERC2 LYST SYNJ1 MYH11 KCNQ3 MATR3 HCN1 KEAP1 CIC ANK3 KMT2D MYH9 NUP62 POM121C PGK1 ATRX ATM OBSL1 ACTB CHD8 TFG HBB PCLO AKAP9 OPTN FLNB PUM1 PALB2 SMAD4 ALMS1 TUBB2B MSH6 LBR DSG2 EMD KMT2A NIPBL CBL RAD50 EGR2 PER2 FNBP4 TAF6 STAT1 TTN WNK1 AKT1 GFAP RUNX1 RAF1 HNF1A PRKDC DOCK7 HCFC1 GLI2 HSPB1 CNOT1 ZCCHC8 PTPRC ZAP70 HIVEP2
Column: mmc4.xlsx-0_position-Gene
Caption: Supplementary file 2

Genes (16): ELK3 HBB HCFC1 TCOF1 KCNQ3 POM121C AKAP9 CIC FNBP4 KEAP1 NUP62 HIVEP2 PTPRC PRKDC KMT2A FLNA
Column: mmc4.xlsx-0_position-Unnamed_28
Caption: Supplementary file 2

Genes (15): LMNA FLNB CHD8 LDLR HBB TTN ACTN2 PGK1 MYC POGZ NCOR1 FOXP1 EGR2 ATP7B STAT3
Column: mmc4.xlsx-1_position-Gene
Caption: Supplementary file 2

Genes (14): PALB2 GFAP LMNA PTPRC ACTB HSPB1 ANK3 ARSB FOXP1 STAT3 APC EZH2 EGR2 MEF2A
Column: mmc4.xlsx-2_position-Gene
Caption: Supplementary file 2

Genes (19): DSG2 PPT1 FOXP1 KDM6A ATM ACTB MEF2A HSPB1 FLNB HBB GNB1 POGZ GFAP SMAD4 APC MYH9 TTN MECP2 KMT2D
Column: mmc4.xlsx-3_position-Gene
Caption: Supplementary file 2

Genes (14): LDLR EMD CBL POGZ PTPRC ACTB TUBB2B HNF1A HSPB1 ANK3 HBB EIF5A GNB1 NTRK2
Column: mmc4.xlsx-4_position-Gene
Caption: Supplementary file 2

Genes (21): MATR3 ATM LDLR MYH11 SMAD4 CBL GNB4 NFKB2 NCOR1 PLS1 FOXP1 HIVEP2 LMNB1 APC LMNA HBB MYH9 ACTN2 MLH1 ACTB HCFC1
Column: mmc4.xlsx-5_position-Gene
Caption: Supplementary file 2

Genes (12): SUCLA2 ARID1A CHD8 KAT6A HCFC1 EP300 SMAD4 ADNP DDX3X CHAMP1 SOX2 RPS6KA3
Column: mmc1.xlsx-OGT-CDG_candidate_conveyers-Unnamed_1
Caption: Supplementary Table 1

Genes (186): PLP1 ACO2 GPC3 HSD17B10 CEP152 KDM6A ZNF292 PHGDH KMT2D PMM2 SDHA ADK STK33 CHD7 ADAR CTTNBP2 FMR1 PSAP SRPK1 TRIO AAK1 RIOK2 GATAD2B OFD1 APTX TUBGCP6 STK16 STK25 PPP2R1A AIFM1 SOX2 GRID2 AURKB NBN SMARCC2 SCYL3 EP300 KDM5C WAC EPB41L1 NSUN2 PRKD2 CUL4B ASNS ARID1B SPRED1 BCOR DYRK2 MAPK7 SUCLA2 SYNGAP1 ANKRD11 PLA2G6 KMT2A GNAS AMPD2 HERC2 NFIX STXBP1 HCCS CREBBP ALDH3A2 PNP MYH9 PCNT ARID1A TUBB2B MAP3K6 PACS1 IQSEC2 ACTB NEDD4L STK11 SRC CTNND2 AKT1 CHD8 NAA10 SHANK2 CAMK2B GNS ATP1A2 ERCC5 POGZ NDUFS3 DOCK8 HECTD1 DYNC1H1 ATIC IKBKG GRIK2 SKI HDAC6 HSPB8 NIPBL RIOK3 CBS EIF2S3 TBR1 LRPPRC KIF11 EHMT1 GPHN RPS6KA3 UBE3A PUF60 PLK1 ANK3 PAFAH1B1 SYNE1 SYN1 KAT6A PDHA1 LAMP2 FLNA PEX19 CDK20 VRK1 TSSK1B RTF1 MAP2K2 CDK5RAP2 IGBP1 CBL FMN2 GDI1 MAP2K3 MECP2 PIGZ DYM SMAD4 AUTS2 CDK16 SRCAP RAD21 WDR62 PEPD FTO SIL1 FOXG1 FOXP1 USP9X ATP2A2 PURA PRPS1 RBM28 HCFC1 MAP2K1 AHI1 CPS1 GRIN2B MTR PRKCZ TCF4 TUBA8 SHANK3 HERC1 DYRK1A ALDH18A1 SMC1A NUAK2 STK24 PKLR BRD3 NFIA PHIP EBP PAK4 PANK2 BUB1B HUWE1 NDUFS8 SMC3 SIN3A AP3B1 ZEB2 CHAMP1 MAPK1 SMARCE1 NDE1 AHCY PIM1 ACTG1 ATRX PXK DDX3X
Column: mmc3.xlsx-O-GlcNAcylated_ID_DD_proteins-Unnamed_0
Caption: Supplementary file 1

Genes (72): POGZ DDX3X CHAMP1 ZNF292 ACTG1 GPHN SUCLA2 CHD8 ZEB2 TUBA8 GNAS MECP2 ARID1B SYNE1 AMPD2 PHIP HCFC1 KMT2A AHDC1 MYH9 HERC2 NFIA NIPBL SMAD4 FTO KAT6A RPS6KA3 ATP1A2 STXBP1 ACTB MAP2K2 FLNA ACO2 EBP SKI AHI1 EP300 TUBB2B GATAD2B CHD7 FOXP1 DYNC1H1 UBE3A GRIN2B HECTD1 AUTS2 DYM GRID2 SOX2 EPB41L1 LARP7 ERCC5 SYN1 PLP1 DOCK8 HERC1 PACS1 ARID1A CBL CTTNBP2 SMC3 AIFM1 ADNP CREBBP CEP152 NEDD4L MTR GLI2 SRCAP BCOR ATP2A2 IQSEC2
Column: mmc3.xlsx-Uniprot_IDs-Unnamed_1
Caption: Supplementary file 1

Paper: PMC9428853
